Paper: PMC8656304
Gene lists read by software from the paper's tables and supplementary files (Rummagene). Names were converted to human gene symbols, whatever the organism studied; row order is not kept.

Column: fphar-12-772190.nxml--Name
Caption: AS targets were IL6, ESR1, PTGS2, EGFR, IL10, TGFB1, TIMP1, MMP1, NR3C1, and RELA (**Table 2**)  Top 10 genes in the protein–protein interaction network ranked by the maximal clique centrality methodIL6ESR1PTGS2EGFRIL10TGFB1TIMP1MMP1NR3C1RELA
Genes (10): EGFR ESR1 IL10 IL6 MMP1 NR3C1 PTGS2 RELA TGFB1 TIMP1
